Paper: PMC11081336
Gene lists read by software from the paper's tables and supplementary files (Rummagene). Names were converted to human gene symbols, whatever the organism studied; row order is not kept.

Column: pone.0298362.s004.xlsx-SLC7A5_CoexpressionAnalysis_Pan-Correlated_Gene
Genes (146): CCNF, DOHH, ESPL1, TBC1D16, CDT1, IMPDH1, AARS1, SLC6A9, TBL3, SETD1A, ATAD3A, SF1, PRPF19, MFSD2B, DHX37, PYCR3, FASN, KATNB1, ABCF2, CTU2, CAD, HGH1, DAZAP1, SCLY, PLK1, XPO6, NPRL3, SLC3A2, DUS1L, HMGA1, GIT1, NLE1, LMNB2, SLC33A2, PGAM5, AGO2, TOMM40, BOP1, COASY, SLC52A2, ADGRL1, THOP1, LDLRAD3, TIMM44, RCC1, TELO2, DNAAF5, E2F1, AKT2, MYBL2, SLC5A6, LONP1, SAPCD2, INTS1, CARM1, CPSF4, SMPD4, PYCR1, VARS1, FOXM1, FOXRED2, ASNS, YARS1, EPOP, CCDC86, E2F4, NOC2L, TRIM28, TCF3, MBD3, TRAP1, UBE2S, RANGAP1, PTBP1, NOC4L, CLPB, TRMT61A, HNF1A, STC2, PDF, SCRIB, HIRA, TRIB3, EXOSC4, CHAC1, RPUSD1, SLC25A39, MTHFD1L, PHGDH, KHSRP, KDM2B, PES1, MYO19, TONSL, SPINDOC, RAD54L, ZNF598, POLD2, FOXK2, MAZ, PPAN, CHTF18, TUBG1, MCM7, WDR4, KIF18B, ADRM1, POLE, GARS1, SLC1A5, PKMYT1, REXO4, ARMC6, FANCA, POLR3E, PSAT1, MARS1, ARHGAP39, RRS1, NACC1, HROB, ZNF74, SLC19A1, RECQL4, PTCD1, DGKZ, IPO4, EFTUD2, RRP9, SCARB1, TEDC2, PUS1, SHMT2, SRM, G6PD, DDX54, DUS3L, TTLL12, SLC4A2, BYSL, TMEM201, POLR3H, SUV39H1, TEAD4, GATAD2A, POLD1
